Source: Rummagene, which extracts columns of genes from supplementary tables. Genes are given as human symbols even where the study used another organism, and not in the table's order.

Genes (5): C2, C3, C4A, C5, C6
Column: cg6c00316_si_001.pdf-3-Atom_A2

Genes (5): C2, C3, C5, C6, SUPT20H
Column: cg6c00316_si_001.pdf-3-Atom_A1_1

Genes (5): C2, C3, C4A, C6, C7
Column: cg6c00316_si_001.pdf-4-Atom_A2

Genes (7): C2, C3, C4A, C5, C6, C7, C9
Column: cg6c00316_si_001.pdf-5-Atom_A2

Genes (5): C12orf57, C3, C4A, C6, SUPT20H
Column: cg6c00316_si_001.pdf-5-Atom_A1_1

Genes (8): C12orf57, C2, C5, C7, C9, CDK5RAP1, POLR3G, SUPT20H
Column: cg6c00316_si_001.pdf-5-Atom_A2_1

Genes (11): C12orf57, C2, C3, C4A, C5, C6, C7, C9, NUCLEOLIN, POLR3H, TBL1XR1
Column: cg6c00316_si_001.pdf-6-Atom_A2; cg6c00316_si_001.pdf-14-Atom_A2

Genes (8): C12orf57, C2, C3, C5, C6, C7, C9, POLR3H
Column: cg6c00316_si_001.pdf-6-Atom_A1_1

Genes (7): C2, C4A, C5, C7, C9, NUCLEOLIN, TBL1XR1
Column: cg6c00316_si_001.pdf-6-Atom_A2_1

Genes (6): BBS9, C2, C3, PLAC8, SUPT20H, TBL1XR1
Column: cg6c00316_si_001.pdf-8-Atom_A2

Genes (5): BBS9, C2, F3, PLAC8, TBL1XR1
Column: cg6c00316_si_001.pdf-9-Atom_A1_1

Genes (7): C2, C3, C4A, C5, C6, PLAC8, TBL1XR1
Column: cg6c00316_si_001.pdf-10-Atom_A2

Genes (6): C4A, C5, C6, C7, F2, F3
Column: cg6c00316_si_001.pdf-11-Atom_A1

Genes (6): C2, C3, C4A, C5, C6, C7
Column: cg6c00316_si_001.pdf-11-Atom_A2

Genes (7): C12orf57, C2, C4A, C5, C6, C7, C9
Column: cg6c00316_si_001.pdf-12-Atom_A2

Genes (5): C3, C5, C7, C9, F2
Column: cg6c00316_si_001.pdf-12-Atom_A1_1

Genes (5): C12orf57, C2, C3, C4A, C6
Column: cg6c00316_si_001.pdf-12-Atom_A2_1

Genes (7): C2, C3, C4A, C5, C6, PLAC8, SUPT20H
Column: cg6c00316_si_001.pdf-13-Atom_A2; cg6c00316_si_001.pdf-13-Atom_A1_1

Paper: PMC13741371
